Paper: PMC7025492
Gene lists read by software from the paper's tables and supplementary files (Rummagene). Names were converted to human gene symbols, whatever the organism studied; row order is not kept.

Column: DataSheet_1.xlsx-SuppTable_2c_FuncAnnAll-Unnamed_12
Caption: with a decrease of mean-cIMT in the presence of smoking ( Table 2A , **Supplementary Table 1**)  Click here for additional data file
Genes (31): TPRA1, DNER, TMEM40, THRB, MKRN2OS, RBM47, SLITRK1, MKRN2, CLEC10A, RAF1, TBC1D8, DPP6, COL3A1, IRX3, ESPN, DIP2C, HNMT, MSI2, FRMD4B, MACROH2A2, MCM2, TCERG1L, PRKCA, TSEN2, TRIM33, BSND, FTCDNL1, MGLL, ABTB1, C16orf95, COTL1

Column: DataSheet_1.xlsx-SuppTable_3a_GenMapNan-Unnamed_1
Caption: with a decrease of mean-cIMT in the presence of smoking ( Table 2A , **Supplementary Table 1**)  Click here for additional data file
Genes (206): PCDHA7, AKAP5, PCDHA13, GFI1B, VAV2, GSTO2, CHURC1-FNTB, CFAP77, ZNF222, KSR2, CALU, MTCL1, REXO1, ZBTB25, EBPL, KCNH1, LHX2, WWOX, RCBTB1, BHLHE40, NDRG3, FBXO48, PCK1, ANTXR1, TGIF2, SNAPC1, TSPAN32, PPP2R5E, DDX31, RNASEH2B, CNBD1, NMRK1, ZBTB1, KLF14, TGIF2-RAB5IF, DYNC2I1, ZBTB6, CTBS, HSF2, RALBP1, PAPPA2, SPRYD7, SMKR1, SETX, C11orf21, PRB2, ARL11, SPATA1, SYNE2, PROKR1, MED27, ZNF223, ZBP1, RAB15, GPR19, ZNF284, RMDN2, TSPAN5, RAB12, FNTB, PCDHA9, APLF, HIF1A, ANKRD12, EDEM1, SERINC1, CASP7, MYL9, FOXB2, CDADC1, SETDB2, BORCS5, CRHBP, TSC1, RAP1GDS1, GTF3C4, MLNR, ADGRL2, CD81, NRAP, RPF1, NDUFV2, STRIP2, RBFOX1, CCDC50, AHCYL2, NCAM2, DCAF5, TAFA5, MC5R, SH3GLB1, GRID2, MTHFD1, RAPGEF1, UTP25, AGGF1, SLA2, LPA, TTLL7, SAMD13, ASTN1, NUP214, PCDHA4, ANKRD60, PPP1R36, ONECUT3, SH3PXD2B, SNTG1, SLITRK1, ATP8B3, NEK6, PHF11, MMP16, TNN, DNAAF10, PCDHA8, DLEU7, ZNF230, TTF1, FAM78A, PNO1, ETV6, KPNA3, NTNG2, IRF5, ADH5, POMT1, RC3H2, MTCL2, PCDHA5, LPAR3, SLC22A3, NDST4, EPB41L1, DSN1, ZNF155, COPG2, NRF1, SORCS1, GALC, PCDHA3, CASZ1, PCDHA10, UBTD2, PCDHA2, ZMAT2, ARHGAP25, ESYT2, TLDC2, PLEKHS1, CAB39L, HARS1, PCDHA12, PRKACB, CDKN1B, TNR, UBE2H, OSTF1, HABP2, LRP6, NUP98, BMP10, BCL2L14, GKN2, TSPAN33, PTPRK, EIF4E, SPTB, GSDMC, KIAA0040, AAR2, PPP4R1, CIMIP1, CHURC1, PCDHA1, ASCL2, MANSC1, GNG5, RNMT, FAM124A, DUSP16, EDN3, BCHE, COP1, FLRT2, SGPP1, UCK1, RAB5IF, PTPRM, PXDNL, SORCS3, ARHGAP28, PCDHA11, RASAL2, TWSG1, MYC, SSX2IP, SMO, PCSK5, CYP1B1, PCDHA6, HARS2, APOLD1, BRINP2, UQCC1, MCOLN3

Column: DataSheet_1.xlsx-SuppTable_3a_GenMapNan-Unnamed_8
Caption: with a decrease of mean-cIMT in the presence of smoking ( Table 2A , **Supplementary Table 1**)  Click here for additional data file
Genes (208): BMP10, FNTB, FBXO48, CCDC50, NMRK1, LHX2, GFI1B, CDADC1, RAB15, PRB2, SMO, PPP1R36, UBTD2, EIF4E, PCDHA11, SORCS3, FOXB2, PHF11, RAP1GDS1, TSPAN5, CNBD1, RBFOX1, GPR19, ONECUT3, HARS2, CALU, ZBTB25, ZBTB6, SYNE2, ATP8B3, SORCS1, GSDMC, FAM78A, SERINC1, SAMD13, RAB12, KSR2, MMP16, GKN2, SH3PXD2B, COPG2, NDUFV2, TSC1, RPF1, EPB41L1, SLA2, PLEKHS1, STRIP2, ADGRL2, EBPL, RASAL2, LPA, IRF5, SGPP1, PNO1, LRP6, ESYT2, NCAM2, BCL2L14, TTLL7, PCDHA1, DUSP16, ANTXR1, UTP25, RNMT, RALBP1, RNASEH2B, FAM124A, ANKRD60, PCDHA7, ZNF223, AKAP5, NDRG3, TNR, RC3H2, DDX31, PRKACB, ANKRD12, AHCYL2, COP1, NRF1, RAB5IF, PCDHA2, PCK1, PPP2R5E, TNN, CASZ1, TSPAN33, CFAP77, MTCL1, TWSG1, GALC, WWOX, NRAP, REXO1, HSF2, GNG5, MYC, CHURC1, MC5R, CIMIP1, ZMAT2, ASTN1, LPAR3, ZNF230, SPRYD7, MED27, UCK1, DCAF5, DNAAF10, NTNG2, GSTO2, HIF1A, TLDC2, RCBTB1, DYNC2I1, PCDHA6, PCDHA13, PCDHA4, CHURC1-FNTB, ZNF155, VAV2, UQCC1, CTBS, PCDHA5, KIAA0040, SNTG1, PCDHA12, MANSC1, SPATA1, PTPRK, GRID2, ZBP1, ZNF284, APLF, CAB39L, PCDHA3, NEK6, CRHBP, ADH5, CASP7, RAPGEF1, ZBTB1, NUP98, OSTF1, GTF3C4, PTPRM, TSPAN32, KPNA3, MYL9, KLF14, BCHE, PCDHA8, KCNH1, DSN1, SLC22A3, BHLHE40, ASCL2, SLITRK1, PCDHA9, RMDN2, BRINP2, SNAPC1, SETDB2, CD81, FNDC3A, PCDHA10, AAR2, LRRC74B, TTF1, MCOLN3, HABP2, ZNF222, SETX, MTHFD1, ETV6, CDKN1B, TAFA5, TGIF2, HARS1, SMKR1, MTCL2, PROKR1, PPP4R1, AGGF1, EDN3, FLRT2, EDEM1, PXDNL, PAPPA2, NUP214, CYP1B1, SSX2IP, SH3GLB1, MLNR, UBE2H, NDST4, ARL11, PCSK5, TGIF2-RAB5IF, POMT1, ARHGAP28, SPTB, ARHGAP25, BORCS5, DLEU7, C11orf21, APOLD1

Column: DataSheet_1.xlsx-SuppTable_3b_GenMapNav-Unnamed_8
Caption: with a decrease of mean-cIMT in the presence of smoking ( Table 2A , **Supplementary Table 1**)  Click here for additional data file
Genes (90): ZFP36L1, C6orf118, CNP, MRPL18, RPL34, TMEM200A, RND2, CAVIN1, STAT3, RAD51B, SAMD3, CCNK, WDR70, MAP3K4, GTPBP4, WDR37, EGFLAM, MDGA2, STAT5B, PLEKHH3, FEM1A, FNDC3A, CTDSP2, KCNH4, GHDC, PTGER4, EZH1, TCP1, G6PC1, TUBG2, TICAM1, OR6K3, GALNT18, CCR10, RNF26, FOCAD, OSMR, NTM, SGMS2, NUP155, DPP6, ZBED5, IFNB1, THY1, PRKAA1, STAT5A, QKI, ASS1, SETD3, AARSD1, PRKN, ZFYVE26, EIF4G2, OR6K6, PTGES3L, MFRP, LARP4B, IFNW1, OR6N2, C1QTNF5, HCRT, ARRDC5, FUBP3, DIP2C, USP2, PFKP, PACRG, LRIG3, MMADHC, IGF2R, AOC3, TTC33, IDI1, CNTNAP1, OR6K2, PLIN3, GLRX5, PLCXD3, RICTOR, SPTA1, ZMYND11, OR6N1, PTGES3L-AARSD1, AGPAT4, FYB1, ATP6V0A1, TUBG1, VRK1, HACD4, KCNJ16

Column: DataSheet_1.xlsx-SuppTable_3c_GenMapAll-Unnamed_1
Caption: with a decrease of mean-cIMT in the presence of smoking ( Table 2A , **Supplementary Table 1**)  Click here for additional data file
Genes (142): DIP2C, PFKP, USP10, TSEN2, LPO, COTL1, CSNK1A1, PCSK9, TOX3, IRS1, YBX2, ZNF232, PCYOX1L, AGFG1, LRFN5, RPGRIP1L, USP6, ZNF572, CAND2, COL4A4, C2orf69, CBR1, PPARG, GPR153, SPHKAP, SRSF6, MGLL, PLEKHG5, KCNJ12, BOLL, SP140L, FRMD4B, ASGR2, TRIM33, HSPE1-MOB4, HES2, GTPBP4, MCM2, NSMCE2, LARP4B, MKRN2OS, SEC61A1, CEP112, VEZF1, RNF207, CLIC6, SATB2, SLC6A2, CACNG1, ARHGEF37, SYN2, SLC16A13, PODXL2, TATDN1, L3MBTL1, CBR3, CLEC10A, NDUFB9, ACOT7, HSDL1, TSPAN2, RAF1, RBM47, RUNX1, AXIN2, SLC19A3, MFF, SQLE, SLC16A11, MACROH2A2, CACNG5, GNAO1, WASHC5, MARS2, MKS1, COL13A1, RPL32, IL17B, CYB5D1, CNOT11, ESPN, MEAK7, TRIP12, RFX2, AKAP1, HSPD1, BACC1, DPP6, TPRA1, MLLT1, ABTB1, FTO, ACSBG2, PLCL1, KLHL36, PID1, MOB4, AKTIP, KBTBD12, MKRN2, CAPNS2, RPL31, PRKCA, IRX6, COL4A3, TMEM61, DNAAF1, NRAS, FBXO36, IFIT1, COL3A1, GTF3C3, BSND, IRX3, IFIT3, TNFRSF25, CACNG4, THRB, HNMT, AIFM2, DNER, TAMM41, CAPS, HSPE1, VMAC, USP24, MSI2, C16orf95, TBC1D8, DYNLL2, SCPEP1, TMEM40, TP53, RNF149, DAW1, BCL6B, TIMP4, GRPEL2, LPCAT2, IRX5, FTCDNL1, PTPRT

Column: DataSheet_1.xlsx-SuppTable_3c_GenMapAll-Unnamed_8
Caption: with a decrease of mean-cIMT in the presence of smoking ( Table 2A , **Supplementary Table 1**)  Click here for additional data file
Genes (143): PRKCA, SLC19A3, NRAS, HSPE1-MOB4, PPARG, SYN2, PID1, LARP4B, DYNLL2, GPR153, CACNG1, PCYOX1L, CAPNS2, CAND2, MARS2, USP6, MKRN2OS, MSI2, TMEM61, L3MBTL1, LPO, NDUFB9, GTF3C3, IRX6, RFX2, COL4A3, MACROH2A2, USP10, DNAAF1, DPP6, TIMP4, SP140L, C16orf95, COTL1, MOB4, MFF, RPL32, VMAC, ACOT7, IRS1, FRMD4B, MCM2, FBXO36, CBR3, PODXL2, CACNG5, LRFN5, PTPRT, GNAO1, CSNK1A1, SEC61A1, AKAP1, DIP2C, IRX5, TMEM40, RUNX1, TNFRSF25, RBM47, IRX3, DAW1, SLC16A11, SLC6A2, TAMM41, NSMCE2, TBC1D8, FNDC3A, MEAK7, SATB2, COL4A4, CYB5D1, KCNJ12, SLC16A13, TPRA1, MKRN2, THRB, BCL6B, WASHC5, SCPEP1, HES2, LPCAT2, IL17B, CLIC6, YBX2, BACC1, C2orf69, AIFM2, RNF149, HNMT, CNOT11, PLCL1, CACNG4, TP53, HSDL1, FTO, TSPAN2, ABTB1, CAPS, PLEKHG5, ACSBG2, SPHKAP, COL13A1, COL3A1, SQLE, HSPE1, RNF207, DNER, AKTIP, KBTBD12, TRIM33, KLHL36, IFIT3, RPL31, CBR1, ARHGEF37, PFKP, VEZF1, BSND, IFIT1, FTCDNL1, PCSK9, ASGR2, MKS1, CLEC10A, AGFG1, GTPBP4, AXIN2, ZNF232, RAF1, TOX3, BOLL, TATDN1, TRIP12, ESPN, MLLT1, RPGRIP1L, HSPD1, CEP112, ZNF572, MGLL, GRPEL2, SRSF6, USP24, TSEN2
